Paper: PMC2913983
Source: Rummagene, which extracts columns of genes from supplementary tables. Genes are given as human symbols even where the study used another organism, and not in the table's order.

Column: 1476-4598-9-181.nxml--Gene
Caption: Next, we assessed the functional role of TLX**1**  TLX1/NOTCH signature gene response to MYC inhibition in ALL-SIL cellsCD1BHMGA2L1TD1OR10R2PLAC8RAG1SH3BP5SLC44A1
Genes (8): CD1B, HMGA2, L1TD1, OR10R2, SLC44A1, PLAC8, SH3BP5, RAG1

Column: 1476-4598-9-181-S2.XLS-TLDvsTLG-Gene_Symbol
Caption: of TLX1. GSI treatment was with 500 nM Compound E and RNA was prepared **2**  Additional file 2GSI-responsive genes. The data is organized in 3 spreadsheets: each spreadsheet represents GSI-responsive genes identified under low ("TLDvsTLG"), medium ("TMDvsTMG") or high ("THDvsTHG") levels of TLX1 expression (1%, 5% or 10% FDR; n = 3-4)  Click here for file
Genes (185): MAGEB2, SYAP1, ASPH, PREX1, HIVEP3, CD52, ELAPOR2, LACTB2, RXRA, CTSF, PRSS23, IFT122, SLC44A1, GCC2, DAB2IP, VCF1, ADAM30, PC, EYA4, NRCAM, CCDC170, BRAF, UBL7, NKAIN1, MYLK, MACROD1, HNF1B, SLC8A1, NDFIP2, IGF1R, BMP2K, ARHGAP32, ANK1, PSMD11, CYP2E1, C6, UCHL1, CTNND1, WWC2, CD1B, NOTCH1, JAKMIP1, DTX1, LPP, MAP7D2, CHI3L2, ME1, CYP26A1, FYB1, IL7R, DYNC1I1, ITGB4, ZMYND8, PTPRG, ARHGEF6, TNFRSF25, SNCAIP, LZTFL1, ZNF250, ARID5B, EVL, PCSK6, NAPA, QTMAN, PTPRC, IRF1, SGMS1, RANBP2, LRATD2, LRRC28, FILIP1L, MYH11, ENTPD3, CCM2, AKAP14, CLDN10, RHOU, MASP1, SYN3, MYO7B, LGALS13, NAAA, HK2, ADAMTS9, PHTF1, SLC4A4, THBS1, PFN2, PRKCA, RASGRP1, MYC, PIGW, KCNK6, PACRG, EGLN3, ACSL1, ZBTB1, SH3BP5, ELOVL5, RGS3, ZNF335, FOXC1, SLC2A5, RPS6KA3, NLRP1, CCL2, RBPMS, PTPRN2, EPHB1, DIP2C, APMAP, RAB3GAP1, CPNE8, ST3GAL6, TMEM108, AGR2, CD300A, MMP16, FST, FOXF2, KIF3C, MYLIP, EQTN, SEMA7A, ENDOD1, PLAAT4, ST8SIA4, TRIO, XBP1, F3, ADGRB2, ATP1B1, ITGAM, ACO1, STOX2, PCYOX1, SAMSN1, HTR2A, CLPTM1, EPB41L2, ZC2HC1A, TNK2, PSIP1, RIMKLB, SAMHD1, PLK2, CRADD, TNC, LYZ, TOX, HMGCS1, PLEK2, PCGF5, MS4A4A, PAG1, STAU2, GRB7, CTTNBP2, ITGA4, CYB5A, MBNL2, ARFRP1, CCDC138, NLN, PDE4D, ZKSCAN7, GIMAP5, MMP25, OXTR, SERPINE2, GRAP2, CALD1, PELO, NCKAP1, SOBP, KCTD15, ARL6, KCNJ4, ADCK1, PON1, CD58, INPP5B, KIT, SLC9B2, IQCN

Column: 1476-4598-9-181-S2.XLS-TMDvsTMG-Gene_Symbol
Genes (620): ACP6, ELK3, GBE1, TGFB1, SMC3, NUCKS1, LMO7, SEC61G, UBE2B, IRF1, KIT, C6orf62, PTPRM, SATB2, IQCB1, TRIM27, SLC6A15, GLRX, YAF2, FBXO38, PIM1, CCDC117, FUBP3, GSN, GNG4, GLTP, LMO2, CD6, DOCK8, ZNF335, CFAP44, IGF1R, GPATCH2, LYN, STRIP2, C6orf163, CDYL2, SYMPK, GLRA3, IL15RA, MIER1, WDR35, UGT2A3, ZMYND8, ANK2, PKNOX1, SHMT2, PSEN2, ENTPD3, COX7A2, TSHZ3, EPB41L2, ZNF160, S100A3, HS6ST1, PCGF5, PMEL, SGMS1, PCP4L1, EXOC2, CTDP1, WLS, TLR10, PDK1, GNG10, NALF1, SCGB1A1, SLC7A2, LYSMD3, PPFIA1, KREMEN1, FAM174C, MACROD1, SLC35A2, AFDN, MICAL3, FAF1, MRPS6, KBTBD3, LRP6, AJUBA, DERL1, TPD52L1, BCKDHB, COBL, SMARCA2, SH2D1A, SWAP70, AKAP14, LST1, GGT7, ANXA5, WBP1L, ARGLU1, CCDC142, MYL1, CFTR, KRT80, GPNMB, MFAP5, EPAS1, WWC2, RBIS, ZNF587, MICAL2, FCHO2, RPH3AL, MCF2L, PPM1A, TENT5A, GSR, PMEPA1, APOE, CCDC138, CEP97, DPY19L4, RAPGEF4, SFMBT2, TWIST1, MYO6, SPAG1, LIX1, PDE6B, ARHGAP10, DPF3, TRIM14, USO1, DYRK1B, ST6GAL1, OSMR, VPS26A, RASGRP1, RTP4, CST8, PHKG1, ARSJ, SEMA6A, BCL9L, ZBTB10, NDFIP2, COCH, RAB31, IL16, FKBP9, ZCCHC14, PLPP3, FN3K, TPM1, ABCC8, ATP6V1C2, HECA, AKIRIN2, LEF1, ZNF326, C21orf91, PTPRS, CD96, KCNAB2, SPART, CYB5A, RIPOR2, GRIA2, HS3ST3B1, CCDC170, NYNRIN, SELENBP1, UBLCP1, EPCAM, ACTN3, FAM76B, UBE2E3, AMOTL1, FN1, EEIG2, USP1, CAV1, PRKACB, AGT, FTCD, MTCL1, PLXNB2, IKZF4, IFT52, BID, TMEM68, FAM89A, PPWD1, ZNF350, RHOJ, ST6GALNAC1, VASH2, EDNRB, ZNF345, STX3, VANGL1, CD1B, ARPP21, BCAP31, LIMCH1, MSL2, ACER3, ERGIC3, EFS, PER2, LRCH1, DNAAF1, HLA-DPA1, GCLC, RORC, NDUFC1, RAB27B, DST, BLTP1, GHITM, APOB, PHACTR2, PHYHIPL, PC, RAB11FIP4, BACH1, CLPS, ACIN1, SRM, ABCB10, ATRX, SPARC, SIRPA, L1TD1, HIVEP3, CDKN1B, COL3A1, PIEZO2, MCUR1, ADGRB2, RGL2, FRMD6, PDPN, RFC4, STBD1, COL12A1, KDM5B, P3H2, CALB1, FKBP6, SEC24D, ST8SIA4, TDRD7, APP, SOX13, ELF3, BST1, C6, CCND3, ABCA3, FER, QKI, CHCHD1, EPB41L4B, MAPK1, PRSS3, DLC1, KCNMA1, SFT2D1, ADGRG6, SUPT20H, TXLNG, ATR, ZNF561, ST3GAL6, RTL8C, TPM3, EMC8, TUBB4B, KIAA1549L, MTERF2, FADS2, NOD1, HIBCH, NR2F2, NPY1R, RGS7, MRPS18A, PRKCA, ENPP3, CBX4, SRPK3, SLC25A40, IL11RA, NAV3, GBP4, GLUL, LRATD2, DPYD, ADAMTS1, BRSK2, ERICH6, MID1, HMGA2, GPC1, URB2, CCDC93, SPATA20, ARL6IP1, C8orf76, TMEM64, SPOPL, IGL, ARHGAP5, STAG1, CD320, NRP2, LDLRAP1, KYNU, COMMD6, RBX1, CFAP97, SF3B1, PUS7, CAST, BMP7, ANKH, CALD1, SLC9A9, ZBTB38, CAP2, ERBB3, PDCD10, RHOBTB3, ELAPOR2, NUCLEOLIN, PCTP, PNPLA8, DMD, NEB, DTX1, TRPT1, PIP4P1, ETNK1, STARD3NL, KCTD3, RND1, ACOX2, RAB3GAP1, ABI3, RSAD2, HDAC2, S1PR3, ANKIB1, SERPINA5, LYZ, PLS3, SBNO1, TM4SF5, SUCLA2, HMGB1, NCEH1, CEP76, MBNL2, DUSP5, NR1H4, PAX1, CACTIN, ATP8A2, FOXF2, SH3BGRL2, PEG10, ENPEP, SNCAIP, TFR2, FAM221A, HIPK1, NFE2L2, BEX2, VRK2, SKI, TLE4, RCBTB2, A2M, POMT2, RBAK, PTPN3, ECHDC2, RNF128, SPECC1L, PRDM5, PTPRE, TPT1, DDR2, CHST15, CAV2, ANP32E, TRNT1, TSPYL4, HINT1, SCG3, RPS6KB2, TXNDC11, RNF149, TUSC3, ATRN, ABCD1, GIMAP5, TPI1, DSP, GTPBP1, XBP1, WDFY1, PARP12, WFDC1, GLUD1, SF1, AGMAT, MET, XRN1, SLC27A6, LYG1, TWF1, BEX1, AMOTL2, PIP4K2A, TTR, BMPR1B, PXDNL, LAMP2, RAB27A, SERINC3, TNF, MAGI1, RAP1GDS1, CD300A, PTPRC, SERPINF2, DUSP18, ADGRF4, MAP3K1, NIPSNAP2, SPRY1, SPSB1, PLEKHA7, GRIA4, TNFRSF11B, GNG11, PTK2, PSMC6, LBH, SDS, TCF4, PLGRKT, ABHD3, LYPD6, EVL, ARID1A, NRSN1, WDR26, BEND4, RHOU, GNA12, IGF2BP2, STOX2, PARP14, MYADM, SLPI, KRT10, MEI1, NPFF, DCBLD2, H1-0, GOLIM4, PECAM1, PMP22, RB1, DCT, ZBTB1, CD55, TYRP1, RILPL1, HNRNPA3, NLN, SOCS1, PHYH, NRG2, AKR1E2, PRL, ARL4C, NSUN7, SLC9B1, DIP2C, PSAT1, PTGR1, FCRLB, CLK4, RAPGEF2, ANOS1, MIER3, USP7, TTC17, TOX, CFI, RBFOX2, CPNE5, SAMSN1, HACD2, ADD2, UBAC2, ANAPC15, FNDC3B, CNOT6L, MYO10, SNX9, TNFRSF25, FAT3, GMDS, AFP, LPCAT2, CLDND2, SLC29A1, SBNO2, ARMCX2, ABCC6, VPS13B, VCAN, ZNF483, RIMBP2, MEGF11, SYN3, RBMS1, CBR1, APOH, AKT2, DOCK3, NRBP2, ABRAXAS1, CDKN2D, SLC38A2, CBL, DAPK2, SESN3, PHB2, TFCP2, ASPH, HEMGN, PRPSAP2, PSMA4, FGA, EPB41L3, LZTFL1, RIMKLB, LUM, KCTD15, MYT1, MAL2, MGMT, SEC31A, CAMP, GIMAP6, EGFR, PPP4R3A, MACO1, LSM5, IL7R, MAGEC3, RXFP2, DCST1, CSMD1, PLCB1, OLIG2, SDC4, GUCA1B, ATXN1, SELENOP, BAHCC1, TLR1, FOXF1, ETV1, SKAP2, PTGES, CDKL5, QTMAN, PAPPA, MYO1F, LEFTY2, DOCK5, DKK3, PRSS23, TFAP2B, UXS1, EPHB1, FAM114A1, DLL3, SMC4, ELL2, PDLIM3, LAP3, MTTP, SIPA1L2, CHN1, MOB3B, CTSD, CDR2, HACE1, LPAR1, KAT2B, MTHFD2, EEF1AKMT2, MASP1, MERTK, LEPR, COG6, C1orf54, SEC61B, CENPQ, PER3, CCDC50, POSTN, STMN2, CRACD, SAT1, PDSS2, EXOC5, OPN3

Column: 1476-4598-9-181-S2.XLS-THDvsTHG-Gene_Symbol
Genes (191): CD276, LMO2, TGFB3, LRRC28, ENTPD3, SERTAD2, CSMD1, CFH, EGR4, HIVEP3, H1-0, COL6A3, EEPD1, SERPINA3, ESRP1, IL15RA, CITED1, CCN2, ARHGAP45, CHD5, PAX1, CRBN, ANK2, ABI3, MPP3, C8orf76, PRKCA, STC2, COL3A1, COL15A1, EMP1, MSX2, LPCAT3, FEZ1, PAPPA, PPARGC1B, PHB2, DIP2C, POSTN, PLCB4, RAB3GAP1, SELENBP1, SRPX, ACSL1, CMTM4, MYC, ADGRF1, FOXF2, ATP6V1C2, CEACAM1, ZNF211, SH2D1A, BMERB1, ADAMTSL2, BMPR1B, CHST10, PLK2, MYOF, NAALADL1, SULT1A2, ARL4C, TSHZ2, CNRIP1, TPCN2, IRF1, POMZP3, UGCG, CCL2, FBLN2, CDKN1C, ACY1, FGA, MEF2A, PPP1R1B, ADAMTS1, HMX1, CCDC138, ITGB4, ITIH2, CX3CR1, PTPRR, PTPRG, CRHR1, ISYNA1, FN1, CASP9, SLC2A2, PRAMEF12, SMAD4, QTMAN, OTULINL, EMC8, SGCD, LRATD2, RHOU, PLA1A, AKT2, DSP, CTNND2, ANXA1, ENDOD1, IGF2BP2, CD44, PCP4, SLC18B1, CYTIP, JUNB, PDK1, PTPN18, NR1H4, FAM216A, EPB41L4B, GIMAP2, CYP2C8, CD1B, SLC4A11, HCAR3, SLC1A5, PTPRC, PTGES, ELL2, RHAG, ADGRB2, ANO2, EHMT2, G2E3, EVL, PCDHA9, COL5A1, L1TD1, HMGA2, LZTFL1, HMGCS1, BNIP3, PTGER3, ASMT, ITGA8, DDAH1, GPNMB, PEG10, AMPH, ASTN2, AADACL2, CPS1, KANK1, RASGRP1, BAHCC1, SLC29A1, GALNT3, DTX1, CDH3, FTCD, ACVR1, OPHN1, C6, GIMAP6, TOX, IL6ST, ITPR2, PROCR, CCDC93, ITPKB, TMCO4, CD300A, ADAMTS12, AGO3, FEZ2, DLD, PID1, GATA2, CFI, COL11A1, DDR2, SERPINA5, PSMD11, OAF, SRC, SIPA1L3, PCGF5, NPY1R, DSEL, EFNB3, DCTN3, TUSC3, ABHD6, EPHB1, WDR27, DKK3, ZNF483, CACNB2, EIF5A

Column: 1476-4598-9-181-S1.XLS-PositiveCorrel_DMSO_control-Gene_Symbol
Caption: In an effort to identify TLX**1**  Additional file 1TLX1 target genes derived from cDNA platform hybridization experiments of ALL-SIL cells with or without GSI treatment. TLX1 targets were selected based on correlations of expression levels with TLX1 protein levels (r > 0.7 or < -0.7; 1%, 5% or 10% false discovery rate [FDR]; n = 3-4). The data is organized in 4 spreadsheets: "PositiveCorrel DMSO control", genes whose expression levels positively correlated with TLX1 protein levels in untreated ALL-SIL cells; "NegativeCorrel DMSO control", genes whose expression levels negatively correlated with TLX1 protein levels in untreated ALL-SIL cells; "PositiveCorrel GSI treated", genes whose expression levels positively correlated with TLX1 protein levels in GSI-treated ALL-SIL cells; "NegativeCorrel GSI treated", genes whose expression levels negatively correlated with TLX1 protein levels in GSI-treated ALL-SIL cells  Click here for file
Genes (340): NAA25, TMEM169, MTHFD2L, RREB1, ZER1, GLCCI1, PGBD1, AXIN2, UBE2E1, PLAC8, ERN1, MGP, SLC25A31, NOTCH2, NOD1, GATAD2B, HNRNPU, NREP, ATP1B3, ATF7IP2, PROSER2, SETD9, ARNT, ARHGEF2, TBC1D17, WRNIP1, LPCAT3, PHKG1, PTPN12, RARB, NID1, VEGFC, PDCD4, NUDT5, FBXL5, SH2D1A, SECISBP2, RPRD1A, RAB20, MBNL2, EFNA1, BIVM, NKAIN2, SLC40A1, FBN1, PRRC2C, TXNL1, ARMCX5, RHOU, CDK14, PCNX2, JAKMIP1, CLCC1, ABL1, ZDHHC17, NRXN3, ITGA4, KDM5B, APIP, MTMR10, ANKH, SERPINA6, MIB1, AKNAD1, GLMP, MCF2L2, CHRNA10, RAB11B, SGO2, UBE3C, JRKL, MSL2, FRMPD1, CD1B, SMARCC2, GOLGA4, TLX1, RABIF, MCM4, ZSCAN9, MEIS1, MPHOSPH9, RTN4, NSG2, IFT25, XKR4, MDM2, LTA4H, PIK3R1, TRIO, SRPK2, POLG, ABCD3, SBNO1, HOMER1, MSRB2, PELI2, UNC119B, MTMR2, CNOT2, FBXW8, CNOT6L, ZSCAN12, BMPR1B, NHS, GNS, SLC9A9, CRADD, GPR180, LYZ, DCTN3, ENTPD3, LST1, ARHGAP44, TNPO3, PRDX6, STOX1, OCIAD1, TM7SF3, TGFB2, MEF2A, PRPF38B, L1TD1, ADAMTS5, MICAL2, FNBP1, DAAM1, DRC8, CYP4V2, TSC22D1, CYTH2, TSHR, MORN2, C1QTNF6, PAFAH2, NDUFV2, GBE1, AGAP3, S100A7, HMGA2, LY6G5C, CHD7, TNC, STAU2, CDH5, OPN3, MEGF6, AMPH, PLCB1, NAA30, LYPLAL1, TCF7L2, INTS13, FAN1, CTCF, PITPNA, DENND5A, SLC12A6, DMXL2, CALHM2, ACSM1, KIAA0232, PBX3, WNK1, CEP170, SF1, ARPP21, TFAP2C, TEX30, TSPAN7, SEMA4A, FYB1, RILPL2, ZNF84, ABCB10, IQCH, OTUD7B, HNF1B, GREM2, INSR, SERINC3, OTULIN, PHGDH, PSIP1, CDK15, GORAB, ZNF512, DMPK, GRAMD1B, SCCPDH, MED13L, CCDC186, MSI2, CADPS2, PTGR3, SHB, EGR2, ALG10, RAG1, KCNK6, IL22RA2, AEBP2, CAMSAP2, GSTM1, UCHL5, MGMT, CDK6, RHOC, SH3BP5, OGN, PPIH, TMTC3, DNAJC14, IL4I1, TENT5C, DGKA, DUSP18, TMEM131L, RBM15, HNRNPC, RFX3, ESD, FHL1, HPCA, OPHN1, DCBLD2, ABCB8, ARHGEF6, RPS24, SMYD3, RBFA, CHRNA3, PPARA, TCEAL9, EEF1AKMT2, PAN3, RASA3, PANK1, ANKRD28, KRAS, PRR4, EMC8, CTDP1, NR1D2, NBPF8, C8orf76, KAT2B, BCL2, IGFBP6, ENSA, KALRN, DNAAF3, PDZK1, TAPT1, TOB1, PLXNC1, DOCK6, AKR1E2, CSMD1, ITPR2, GALM, TSPAN5, SIAH2, USP1, NHERF2, SNCAIP, FYTTD1, RAD51B, MCMBP, TRDN, COX20, VXN, GGT7, TBC1D19, VCF1, CFTR, UNG, PMF1, MTX1, BNIP3, MAP10, HLTF, LANCL2, NCALD, PIP5K1A, RORC, NIN, ATF1, RAC1, DYRK4, RHOH, NFATC2, LRRC31, PDE3B, APLP2, KCNJ8, MYLIP, PGM2L1, RCOR3, SCAF11, PHLDA1, PTGER4, BAHCC1, LMO7, MOB1B, CSDE1, IRAG2, DENND11, GADD45G, LIN9, PCBP2, SLC44A1, INTS3, DNAJC12, NOSIP, HECA, SH3PXD2A, CIT, LRRC28, PPP2R3A, SAXO4, BLZF1, HNRNPD, IL1RAP, MAP3K14, SATB1, RXRA, CEP57, UEVLD, ADH5, LRRC34, ARID4B, GALNT2, CAPRIN1, WWC2, MDM4, MBD6, PLEKHO1, STK38L, MTF2

Column: 1476-4598-9-181-S1.XLS-NegativeCorrel_DMSO_control-Gene_Symbol
Genes (522): CHEK2, ZNF829, RBIS, BMERB1, NAAA, HSD17B12, LPAR1, CTNNA1, GPSM1, PLXNA2, ZNF624, NNMT, TMEM176B, RNFT1, HLA-C, CTSD, MYO5C, PMM1, FLACC1, SCGB1A1, IL27RA, SVIL, RAB27A, ZNF711, MASP1, AP1B1, CTNS, KDM5D, GATA2, ZFHX2, NCBP3, MOB1A, ASAH1, STX3, CD59, UBE2C, APPL1, MYOT, RBMS1, ZCCHC14, CSNK1E, BMPR2, DDX3Y, COG6, GSTA4, BABAM2, ADCK1, SDR42E1, SWAP70, EPHB1, ADCY7, PTGER2, SETD6, HCK, CALB1, IQGAP2, RAD23B, JAKMIP2, DUSP16, PTPN3, CLASRP, ACVR1, STAG1, HGSNAT, C11orf71, ESRP1, ABLIM1, CHI3L2, CD52, ATP6V1C1, SLC16A14, USP36, PCSK9, DHCR24, PPIL2, SPTA1, PIP4P2, DCUN1D1, BANP, ZDHHC7, TMEM147, SH2D5, LTB, NIP7, RAC2, EIF4EBP1, PPP3CC, LSS, RP9, TRIB1, IFITM3, PLCL1, CNPPD1, VPS37A, VPS35, GABARAP, AP1G1, LCN2, EPHA4, TIGD2, DUSP14, DZIP3, DESI1, MMP24, LRATD2, TMEM268, PRPSAP2, NOTCH1, B2M, KIF1B, SLCO3A1, CCDC93, PPP1R16B, CHMP7, ITM2A, MTHFSD, GALNT3, DMRTC2, MAP3K1, CHORDC1, SEMA5A, CD96, HK2, ME1, CYLD, AXIN1, PHKB, NOB1, SMAD6, SMPD3, PRKCD, RALGDS, ADH6, IGL, SEMA3C, URM1, ZFP90, SLC29A3, ITGBL1, ADORA2B, ZDHHC18, EIF4E3, TMEM254, EXT2, PXDN, KLF6, RNF128, FGA, ATG9B, ABR, CDKN1C, HSDL1, RAB39B, MON1B, VCAN, GAS2L2, TM7SF2, ZFTRAF1, PSMB10, ELL2, TRAPPC6A, TRAK2, IRX3, MYO7B, PACSIN2, CA6, DUSP18, HOXB6, CHMP1A, SREBF1, CCL2, RBFOX1, EIF1AD, EPHB4, GINS2, UGCG, EIF1AY, PHETA2, BMP1, MAPK1, STK17B, COL16A1, SNTB2, KYNU, GPRC5B, PLA2R1, TSEN54, BTBD8, PPIA, MBOAT2, NPL, EPB41L3, FOXF1, ACTL7B, GCNT1, SLC3A1, AKT2, U2AF2, EIF4ENIF1, KIF13A, YWHAH, PLEKHF2, NF2, POLDIP3, ARL4D, PDE4D, ADGRB2, AGPAT2, FLNB, CAPNS1, CISH, MT1G, HGH1, FHIP2B, WIPF2, JAK2, GPD1L, SNX29, TRIM35, SLC7A5, CPSF1, GALNT13, DDHD1, ZMYND8, SNRPA, WDR31, REN, STK4, SH3GLB2, IRS1, AP1S2, TNFSF10, BPNT2, HIC2, SLC19A1, DNAJB5, UBE2E2, EPSTI1, MDC1, SVIP, ZBTB10, TTLL1, NFKBIE, CYB5A, SELENBP1, MAP4K1, IQCN, PLAAT4, PXK, SEC22C, PCSK6, C19orf18, FAM222B, SLC2A9, ABHD5, PRKG1, CPNE3, TMEM18, IFITM2, ADM, C8orf48, RALGPS2, COQ7, SERPINA3, SLC12A4, THTPA, LGI4, MAF, CYSTM1, SCAND1, SERPINF2, TRAPPC10, RPN2, PIGK, ART3, PEG3, TRANK1, ABCA7, LGMN, MTMR4, RNF122, LARP1B, TPP2, COL12A1, FAM167A, DOCK2, FGFR1, TESK1, KCNAB2, TMEM47, SRI, SNX24, MFHAS1, YDJC, IFITM1, ACTG2, ARRDC4, RBM38, AFP, RAB3IP, DOK4, C8orf76, CXCL3, ARFRP1, NOL3, CPD, DDIT4, GCLC, COMMD6, PCP4L1, AGO4, CHST10, HSBP1, COL15A1, SIRT4, LBH, CELF5, ARL4C, ABI3BP, RAI14, ST6GALNAC1, KCNQ3, KIF1C, CHD9, TADA3, RNF19A, GNA12, TANC2, RIPOR3, KLRC3, PLPBP, FEZ2, GATAD1, GLG1, ATP2A3, CHD5, MEOX2, DYNLT3, PRKD3, S100A11, LZTS1, ENAH, MAP2K4, BMP5, DNAL1, AKR1C1, SLC25A6, SBSPON, ACOT7, E2F4, PRKACA, SPRED2, GCH1, SLC25A4, RBX1, FANK1, SPTSSA, SOWAHC, TCAF1, WRAP73, ZNF385D, JUN, CTSO, CASZ1, CDYL2, ARSB, ABHD6, WDR48, PTPRF, REXO2, CYP2C8, CTSZ, RGS1, N4BP1, SLC35F3, COL3A1, PLEKHA2, CTSV, HS6ST1, CUL1, MLYCD, ULK4, GGA2, CLDN10, SNX25, GALNT1, CYTIP, NAPA, MCM5, SLC45A4, GIMAP5, RILP, IL7R, GSR, CDK5R1, ATP6V1H, MYO15B, SLC38A7, MAP1LC3B, ARID3B, NLGN2, LACTB, BNIP3L, GARIN1B, NAT1, TCEAL8, IL3RA, TRPV2, KRT20, FITM2, POSTN, ATPAF1, SH3RF1, MAP2K3, DPP7, PLAU, C5, AMOTL2, LYPD3, LPCAT2, PALS1, SYMPK, ABCC6, IFIT2, RCBTB2, ACKR3, POLR3H, AGO2, GZMA, CBX6, TRIM32, SLFN11, CALD1, STAM2, ANXA11, ANKRD55, CASC3, FBXO39, ANOS1, STAT5B, DNAJC10, ANTXR1, TMEM109, NPC2, ARFGEF1, RPS6KA3, IGFBP2, PTPRU, FBXO6, NAGA, SEMA3A, CASP4, FLII, DLD, LAPTM5, SORBS3, TTLL4, ARK2C, ASB16, EIF1, CHKB, CD55, IFNGR1, GADD45B, SLC37A1, LIMS3, GAS1, NRBP1, TMEM68, MEIS1, IL4R, DAPK2, MT1E, SAMHD1, TUSC3, ARHGAP32, TTYH2, LRRCC1, TMEM123, FYCO1, STAG2, FMN1, REEP5, IL15RA, TSHZ3, SLFN5, F2R, PUDP, SPIDR, ZNF335, AKIRIN2, SLC5A12, ID2, BAG4, TTR, POFUT3, MED19, RBL2, CEP55, MBTPS1, LRP6, TCP11L2, FOXC1, CREM, COMMD8, DDHD2, XPNPEP3, IL6ST, PDK1, CAV2, CNN1, CCN1, TBC1D16, CEMIP2, RPS28, AHDC1, SLC20A2, DPEP2, TG, PTGDS, TNC, DNAJA2

Column: 1476-4598-9-181-S1.XLS-PositiveCorrel_GSI_treated-Gene_Symbol
Genes (342): TCF7L2, GLRX, SLC18B1, RTN4, MXRA8, SRPX, EGR1, HLTF, HEPH, CSF1, AGT, ADCY1, NPY1R, ETV1, TAF4B, PLCB4, MYLIP, DOT1L, KAT2B, SEMA6A, SERPINA5, SCAF11, PMP22, CPS1, THOC1, LST1, INSR, SPART, MCUR1, PLXNA4, AMPH, RAG1, LRP6, NHS, TMEM131L, ANKRD17, ASTN2, ABCB10, CAV2, ITGB4, HIPK1, MS4A4A, ZNF483, SNRPF, DKK3, LMNA, EGR2, ST6GALNAC3, GCLM, ADAMTS1, NEGR1, RABIF, RIN2, ELL2, CAP2, TFPI2, TPM1, PON2, POLG, RGS5, PPFIBP1, CCN2, KDM5B, L1TD1, NDUFV2, FYTTD1, ANP32E, DYNC1H1, DLX4, F3, LMO7, MTAP, PTGS2, ELOVL2, ABCC4, LRRC31, PDZK1, CTBP2, LY6G5C, PRXL2A, ANKRD28, AXIN2, ATF1, NCALD, PER2, H1-0, ZNF587, AUTS2, BEX1, XKR4, PWWP2B, PRPF38B, NOTCH2, INTS13, MPV17, DCT, S100A7, FARP1, MTX1, SYT7, ZDHHC6, G2E3, LAMTOR3, PRAMEF12, BIVM, COA1, MED13L, ITGA8, LIN9, PTPN12, DYRK4, TOB1, MVB12B, COL15A1, ATP5MK, RHAG, PDE3B, ERN1, LSM5, ALG10B, CD276, ST3GAL6, ZCCHC7, DCBLD2, DENND5A, AGAP3, LANCL2, ARSF, CYP51A1, NR2F6, CEP192, DDR2, OXTR, TPD52L1, CLIC2, SP5, CBR1, MSRB2, LNP1, CNRIP1, COX20, ARMC9, FUT4, FN1, GATA1, TAF1D, SHB, LPP, PPARA, CSMD1, SRM, ANKH, DOCK6, GPNMB, TMTC3, CDK6, OGN, GPM6B, ELK3, UEVLD, PLCB1, MLANA, LHX4, LAMC3, PDLIM4, FKBP14, KIAA0232, FNBP1, FHL1, FEZ1, ZSCAN12, ARHGAP32, RRBP1, ENTPD3, RBM15, PLAC8, RPRD1A, APOC2, MAPK8IP1, GNS, PTPRJ, PCYOX1, ZER1, CPM, SERPINA6, MTERF1, RIMKLB, TSPAN5, SRSF12, MAP7D2, OTULIN, HNRNPU, ACCS, QTMAN, TLX1, ZBTB39, CPNE8, TFAP2C, MATR3, TNC, RORC, NEO1, RGS6, PCTP, GNG4, SH3PXD2A, COL3A1, RNFT2, KMT2A, TBC1D17, IQCH, PTGER4, DIP2B, CTSF, AFAP1L1, RHOC, CDR2, C8orf76, ZDBF2, MGP, ADAMTS5, ZNF692, SLC44A1, ZNF292, EPN2, SLC7A2, PRR4, DNAJC12, GSTM3, NAP1L1, DYRK3, ITGA4, ARGLU1, CAMSAP2, TWF1, AIG1, SULT1A2, ALDH1B1, OSMR, ASPH, SETD9, STOX2, CPEB4, RILPL2, CD1B, PTPN5, UBLCP1, BNIP3, MGMT, NID1, LGALS3, EIF2A, CEP170, UACA, GBE1, CADPS2, SEC61G, SH3BP5, WDR54, SAMD4A, LYZ, OTUD7B, BAHCC1, ZSCAN9, CDH5, PAM, PGD, KIT, DUSP18, DST, ADAMTSL4, EFNA1, STK38L, CFI, ACO1, MTF2, ARL6, NSG2, TAF10, MORN2, NOD1, EML4, CYP26A1, SRPK2, SND1, TENT5C, MAMLD1, SNRPN, PEG10, ELF3, KGD4, HACD1, PCBP2, DDAH1, ATF7IP2, ARHGAP30, ARID4B, KANK1, JAZF1, IGFBP6, PSD3, ZNF160, NAA25, NPPB, SLC25A31, PHLDA1, PHC1, KIAA1549, IL1RAP, ELAPOR2, MTURN, ITPR2, A2M, DNAAF3, NREP, SEC61B, IQCN, SGO2, DAAM1, LAPTM4B, ABCA3, DMXL2, GSTM1, MET, PRKAR2A, SERTAD2, HMGA2, VEGFC, MEGF6, MTX3, ITPKB, CCDC170, ARHGEF2, PDXDC1, NFKBIZ, CYP1B1, GPR180, CTH, TSPAN7, LTA4H, DNHD1, FTCD

Column: 1476-4598-9-181-S1.XLS-NegativeCorrel_GSI_treated-Gene_Symbol
Genes (333): GABARAP, ZNF250, PRRC1, KATNBL1, HGSNAT, KCNQ3, NOS3, TJP1, DAPK2, SLC37A3, COX5B, CPD, RDH10, SNX15, GRB2, FBXO3, B2M, N4BP2L1, FAM171A1, EQTN, TMEM50B, RNF216, SHLD1, BANP, RGS1, IGFBP2, PHETA2, NRSN1, PTPRF, TFG, TRANK1, HS3ST3B1, KATNA1, ARFRP1, PHKB, EVPL, NRP2, DYNC1I2, LTB, IKBKB, ANKRD46, COCH, CSNK1E, PREX1, IRX3, IPCEF1, GCH1, ZNF624, MYOM2, YPEL5, ITM2A, ZNF711, MAP2K3, MBOAT2, PRTFDC1, MYOT, MRPL58, IGF1, LGMN, CELF5, PLEKHA8, CALB1, KIF1B, MYH11, REXO2, REEP5, RAB27A, BEND7, ABHD5, LATS1, CDCA7L, GSDMB, GIMAP2, MRPL34, STAT4, RNASEL, PXDN, POFUT3, LBH, BABAM2, RBM38, DDIT4, CST8, NEURL1, PAPPA2, AARS1, DDHD2, AGPAT2, LRP6, EIF4E3, CTSB, ABI3, GSR, EPB41L4A, MYLIP, TCAF1, SLC35F3, CYLD, CXCL3, POLM, VPS26A, SMC3, VPS37A, PTPRU, BID, CD52, TMEM107, CACNA1C, CD6, RBFOX1, STK17B, GZMA, ASB1, FOXP1, TBC1D31, MAPK11, FYCO1, RNASE6, RNF122, COQ7, VCF1, SVIP, PMM1, PALS1, UGCG, FBXO6, TMEM63B, EIF4EBP1, SMAD6, PXDNL, IL4R, ADK, MAP2K4, ILRUN, PDXDC1, SVIL, DNAL1, PHLPP2, SLC1A5, DDX3Y, TTC39B, CCNE2, GCNT1, TMEM123, CNOT1, DYNC1I1, GJC2, KRABD2, TMEM52B, SLC29A3, DNAAF1, CD96, VPS35, EGLN3, MLYCD, PPIL2, TTLL1, LZTS1, ZFTRAF1, BAG4, HNF1B, RIGI, ANK1, PLPBP, IFITM2, GUCA1B, ANXA11, STAG1, N4BP1, ADA2, DPH6, HSDL1, FGA, ITPRID2, GIMAP5, SLFN5, IFT74, PTPRB, PPIA, ENPEP, BMP5, AP1S2, SYNPO, GTPBP6, ARMC5, PDE4D, TRAK2, CEP55, ATAD2, BORCS7, TRIM32, NDFIP2, DFFA, SPECC1L, CCDC28A, SAMSN1, PECAM1, FGFR1, MBNL1, NRCAM, MGAT4A, ZDHHC4, ABI3BP, RALGPS2, SNRPD3, FLT1, RORA, PIGW, TNF, SNTB2, ZIK1, EIF1AY, CCDC50, SLC38A7, CRADD, SPRED2, SENP6, FER, PTGER2, GRIP1, F2R, GSTA4, KDM5D, IFITM1, KIF3C, FHIP2B, BCAS3, ACTL7B, SLC16A14, CD59, ASCC3, UBASH3A, ITGAM, PLEKHA2, CTNND1, BMERB1, XRN1, PPM1K, TMEM268, SLBP, RAB37, CASZ1, DIP2C, ATR, PPP1R16B, UBE2C, ZFP90, CCDC142, TNFSF10, DZIP3, WDR72, ACIN1, PLCL1, NAT1, GAS1, HSD17B12, RTCB, INTS10, C19orf47, IL7R, WWC3, RAB11FIP2, SERPINA3, KLF6, C5, AHDC1, JAK2, ENAH, ZBTB10, ZNF549, MED19, PLEKHH3, GATAD1, GPD1L, SMARCA2, SLC5A12, SYAP1, KGD4, LRATD2, ART3, MAF, CTNNA1, MCHR1, IQGAP2, RANBP10, TPP2, LRRCC1, CYFIP2, PHAF1, CPNE5, SPTSSA, GIMAP6, EMP1, SV2C, DHRSX, SLC25A6, BMP4, EPHB1, DTX1, EPSTI1, ST6GALNAC1, ANTXR1, TMEM176B, COL9A2, STAG2, CYB5D2, STX3, NLGN2, CARD11, MAP4, ADCY7, STMN2, MYO3A, EIF4ENIF1, SDCCAG8, MFHAS1, ATPAF1, AKAP14, CHMP7, IFIT2, XPNPEP3, GJC1, FEZ2, GRAP2, SNX2, TRAPPC6A, ZNF107, FATE1, AKR1C1, ADGRB2, ATF7IP, EIF1, TG
